Gene lists read by software from the paper's tables and supplementary files (Rummagene). Names were converted to human gene symbols, whatever the organism studied; row order is not kept.

Genes (35): ABHD17C AGR2 ARL14 CAMK2N1 CDKN3 CEACAM1 CENPA CENPK CEP55 CLCA1 CXCL11 DUOX2 EFNA1 ERBB2 F2RL1 FA2H FERMT1 FOXQ1 GALNT3 GALNT4 GCNT3 INAVA KIF23 MKI67 MUC13 MUC4 NEK2 NUF2 PUS1 SLC44A4 TMPRSS4 TPX2 TRIM15 TTK UBE2C
Column: v1.xml-TABLE_4-Gene

Paper: PMC7674220
